Paper: PMC4333022
Source: Rummagene, which extracts columns of genes from supplementary tables. Genes are given as human symbols even where the study used another organism, and not in the table's order.

Column: v1.xml-Table_1-Upstream_Regulator
Genes (15): SMARCB1, MAPK1, E2F2, CDKN1A, TP53, IFNA2, IL1RN, IRGM, IFNL1, IRF3, IFNB1, CCND1, IL4, TGFB1, IRF7

Column: v1.xml-Table_2-Upstream_Regulator
Genes (16): EZH2, IFNG, TNF, MAPK1, IFNA2, CHUK, IL1B, STAT3, TGFB1, IFNL1, OSM, HRAS, TP53, NKX2-3, TLR3, TP63
